Paper: PMC12443604
Source: Rummagene, which extracts columns of genes from supplementary tables. Genes are given as human symbols even where the study used another organism, and not in the table's order.

Column: 41586_2025_9283_MOESM1_ESM.docx-7-Replicates; 41586_2025_9283_MOESM1_ESM.docx-8-Alleles; 41586_2025_9283_MOESM3_ESM.xlsx-Figure_2g-Unnamed_1; 41586_2025_9283_MOESM3_ESM.xlsx-Figure_2h-Unnamed_1; 41586_2025_9283_MOESM3_ESM.xlsx-Figure_2i-Unnamed_2; and 5 more
Genes (8): ATP5PF, F10, F2, F3, F5, F7, F8, F9
